Source: Rummagene, which extracts columns of genes from supplementary tables. Genes are given as human symbols even where the study used another organism, and not in the table's order.

Genes (10): ATP2A2, DMD, ITPR3, MYH2, MYH3, MYH7, MYOG, RPS18, RYR1, UBC
Column: biomedicines-13-01109.nxml-Table_2-Gene_Symbol

Paper: PMC12109395
